Gene lists read by software from the paper's tables and supplementary files (Rummagene). Names were converted to human gene symbols, whatever the organism studied; row order is not kept.

Genes (6): KIN NF2 TUB MAL TOX ALYREF
Column: 12936_2019_Article_2642.nxml--Unnamed_7
Caption: and/or 48 h was defined as P. falciparum-inhibiting activity. Of the 400 compounds assayed, **1**  List of 141 compounds exhibiting anti-malarial activity against P. falciparum 3D7Disease setMALTUBKINREFTRIONCCRYTOXSCH

Paper: PMC6332852
